Paper: PMC4971911
Source: Rummagene, which extracts columns of genes from supplementary tables. Genes are given as human symbols even where the study used another organism, and not in the table's order.

Column: CAM4-5-1830.nxml--Gene
Caption: index between methylated and unmethylated groups of genes was examined by Student's t‐test (Table **5**)  Correlation between Ki67 proliferative index and methylation status of genesMethylatedTIMPCDKN2AATMRARBCDKN2BHIC1CASP8CDKN1BBRCA2CD44RASSF1ADAPK1ESR1TP73FHITIGSF4CDH13GSTP1
Genes (24): APC, ATM, BRCA1, BRCA2, CADM1, CASP8, CD44, CDH13, CDKN1B, CDKN2A, CDKN2B, CHFR, DAPK1, ESR1, FHIT, GSTP1, HIC1, MLH1, PTEN, RARB, RASSF1, TIMP3, TP73, VHL

Column: CAM4-5-1830.nxml--Loci
Genes (18): ATM, BRCA2, CADM1, CASP8, CD44, CDH13, CDKN1B, CDKN2A, CDKN2B, DAPK1, ESR1, FHIT, GSTP1, HIC1, RARB, RASSF1, TIMP1, TP73
